Paper: PMC8912908
Gene lists read by software from the paper's tables and supplementary files (Rummagene). Names were converted to human gene symbols, whatever the organism studied; row order is not kept.

Column: pcbi.1009918.s023.csv--Gene_name
Caption: 1.15 times than adult arteria-specific exons (p = 1.2 x 10−3, Fisher’s exact test, **S7 Table**)  Overlap of each CVS tissue-specific exon with protein domains.The table shows the overlap between each CVS tissue-specific exon and protein domains obtained from the Prot2HG database [44]. For each CVS tissue-specific exon, we report: the gene ID, gene name, transcript ID, exon ID; the tested tissues (“iPSC-CVPC vs. heart”, “iPSC-CVPC vs. arteria” or “heart vs. arteria”); the tested CVS tissue the exon is expressed in, and the overlapping protein domain of the exon. Exons that do not overlap known protein domains have the last column empty.(CSV)  Click here for additional data file
Genes (774): CNNM3 CRMP1 ZNF638 RAB15 BNIP2 CADPS SIAE PPHLN1 SYNPO2 EPB41L1 MGRN1 DCUN1D2 PKD2 CD36 DAAM1 ST6GAL1 RFFL IFITM2 SPECC1 NR1H2 SREBF1 DAB2 HDHD5 PPP6R2 FAM193B MXI1 TBCE ATL1 SNX32 MIPEP SLU7 GRAMD2B CCDC88A PI4KB NCALD SLC52A2 NASP VPS51 ARID1A DGKD DCAF17 PPP1R12A CARM1 HLX NRDE2 AP4M1 PHF11 CCDC85C TMEM184B PLAGL1 MAST4 GPNMB NCAPD3 NARF KHDRBS3 FN1 PPP1R3F AP1S2 PSD CEP192 U2AF1L4 MID1 BICD1 RPRD1A SIDT2 ADAMTSL1 MROH1 PRUNE2 ARHGAP42 UBE3C FAM131A CDCA3 CACNA2D3 TRIM8 MAPKAP1 ATP11A ART3 CAMSAP2 BORCS8 CMTM5 TBC1D31 LAMA2 ASB1 KMT2E MYO19 TMEM64 USP33 SON RDH10 RALGPS1 CYRIB KRT7 MON2 MACROD1 KLC1 PHF20L1 LUC7L HTRA2 TRRAP CLIP1 CHN2 MTUS1 ABI2 PPP1R12B FBXL2 HOOK2 CASTOR1 IMP4 DNASE1L1 ZNF302 NF1 ACTB FLI1 PROM1 GMDS ZNF91 CENPO UBE3A LIMD2 DOCK4 D2HGDH PAQR3 USP54 APAF1 TM7SF3 RUFY3 COQ8B CHD1 GCLC CCAR2 TTLL4 PORCN SUGP2 USP28 PDE4DIP C19orf44 RTN4 ITGA7 FAM161B HPS3 RUSC1 RNASEH2C TACC3 PDE5A PPP1R35 PLEKHA7 SLC14A1 TACC1 RIC3 ZEB2 N4BP1 DCLK2 ACAP1 PNPT1 COL4A5 TPGS2 TMEM182 FGFR2 SPNS1 SULT1A3 MKLN1 LOXL3 ODF2L ARSG POLR3H RCOR3 MAPK8 ARMCX4 POLI FOXP1 IMPA1 GOLGB1 MYH14 ITPRID2 USP21 BBIP1 TRMU VWA5A OSBPL5 DALRD3 CLCN6 ATG16L1 NCF2 SMPD4 RNF103 NEDD4L PPFIBP2 TMEM116 SMCHD1 BCAS4 TUBGCP4 MATR3 CCNB2 ACVR2A TJP2 SEPTIN8 PARP12 PARD3 LINS1 SEC31A MNMIP1 SMTN ZFYVE16 SLMAP AFDN MRPS33 CBFB MXD3 SULF1 FOXK2 MACF1 KDM6A LETMD1 SUGP1 NPRL3 SZT2 PSME3IP1 MFSD8 TUBGCP2 MED23 SPTAN1 THOC5 REEP1 PEAR1 TCF4 MARK3 GPLD1 ITGAV CENPT EPHB6 CAPG FRMD4B POLRMT BRD3OS CTTN PSMC6 TCN2 KIAA1217 ITSN2 ATG4B MED13L USP53 STAT1 PRKAR1B DSE KIAA1671 SLC7A6 EPB41L3 CHMP7 ME3 POSTN MOCS1 SCN5A PPRC1 GK5 GRB2 FGFR1 CARD8 ZCCHC2 PATJ CREB1 SYNPO SLC25A3 FAM114A1 WRN NMRK1 ERCC2 YLPM1 MTA1 CAPN3 ALG13 PASK SEMA4B ASL ANK1 TBC1D24 ERBB4 KDM3A CDC14B FAR1 TTC28 COL18A1 WIZ GMFG TSC22D3 PIGA IQCK CSNK1D PXN PDE1C MPDZ CERS5 RRP12 AP1B1 PLOD2 PHKA1 LGMN TEDC1 CTBP2 PDK2 GOLGA4 PAAF1 TAX1BP1 THOC1 AGK PHLDB1 MYLK YY1 PKMYT1 ITGB1BP1 RSRC1 GCNT2 MRNIP CCDC186 PLA2G6 FAM47E-STBD1 EPS8L2 ACSS2 LMO7 ZNF10 TPM2 TRMT6 NUP88 FOXM1 SLC19A1 THAP3 DNAJA4 MTMR3 UPF3A MAX ARID1B COG1 PLPP5 RSF1 SNX6 ARHGAP5 NCOR2 SPTB ENTPD4 OSBPL2 DBNL ZNF185 FANCA OSGEP ZNF512 TRAK1 CABIN1 PLCXD1 COL21A1 KATNBL1 SLC44A2 CEP44 EAF1 TMEM79 RABGGTA RHBDD2 TMEM237 GAPVD1 MAP4 SEMA4D ASPH ANAPC5 ANK2 WWP2 MLIP SYNE2 COL16A1 PICK1 ZNF577 ABCB9 LIMCH1 EXOC1 NFYC CCNK TSC2 RPS6KA3 PRKCH PHACTR2 RNF214 ARHGAP21 ACTN2 TPM1 PGAP2 RABEP1 ABCB7 RUFY1 ATR ZC3H14 NDST2 ACTN4 ZFYVE1 GULP1 TRIM52 PPP3CB RNF111 LRRC75A RRBP1 IDE PC MBNL1 TBL1XR1 SERP2 MTF2 POFUT2 ITGA1 ENTPD1 ZNF224 NSD3 ARL17B CREBBP ZNF682 MCF2L CTNS ARHGAP45 NOP16 DDX3X ENOSF1 MFSD11 NDE1 PLEKHH1 NEMF TRIM59 DENND5A NOS3 CEP170 DHODH TRAPPC13 KCNE1 USP34 LYSMD4 NAV1 OSBPL9 MTO1 EGFLAM NECAP1 TCF12 HYI ATAT1 TMEM126B SIPA1L1 CANX TCERG1 FERMT2 KCNIP2 UQCC6 ZFAND6 SNRNP35 ARHGAP6 HDAC6 PICALM ANKS1B MBP TSPAN4 BLM SMAD4 ATP1B3 SCRN3 HDGF ARRB2 C2CD2 TMF1 SH3D19 REPS1 ITIH3 COL6A3 E2F5 TSTD2 CORO6 OBSCN GTF3C2 NOL12 SMARCA4 CAST QTGAL MTFR1 SSH1 SMAD3 QKI FAS CTNNB1 MYL5 CRYZ ATP2C1 PWWP3A SYNE1 CNNM2 IFT20 APBB2 MAN2A2 ZNF814 MYH11 DCAF5 N4BP2L2 B9D1 PRPF39 PTPMT1 PLLP PLAT AIF1 LRRFIP1 HNRNPUL1 RC3H2 POLR3E NFXL1 METTL17 YY1AP1 TACC2 STAM2 TBC1D1 ZNF135 DISC1 DUS1L HARBI1 WDR41 CHORDC1 RALGAPA1 MALT1 MYO1B MARK4 AUNIP SLC38A2 CALCOCO2 ERC1 GLCCI1 ERMARD COBL WDR59 WIPI1 CDK17 MAP3K4 TP53BP1 NLRP1 TRA2B CLK3 PCGF3 DMKN TJP1 REC8 UTP23 WNK2 TPM4 ORC6 STRADA KRI1 DTNA R3HDM2 WWC2 GPATCH4 SORBS1 GDPD5 MPI LRRC28 TRAPPC8 PIGB GAS7 ARHGAP29 FMNL1 EDNRA CASK GLOD4 ADORA1 AP1G2 CDK12 CTPS2 PLEKHG5 SCHIP1 GPR162 ADPRHL1 PDLIM7 HLA-C PMP22 FBXO25 MVK LCN10 RABL2A MIB2 CHRM2 UBXN11 FAM135A UNC45A COP1 ABLIM3 RBM4B BSCL2 PPID ATG7 SUPT20H MYEF2 PALM FARP2 USP3 DDHD2 SRRM2 LMBRD1 KIFC3 IPO5 WDR33 FAM222B PTPRU ADGRF5 CCDC120 SPAG9 STAT2 NCAM1 RBPJ OBSL1 EFCAB14 BCL2L12 ZFAND5 PNPLA6 USP32 SAMD11 PPP3CA FAM13A ARHGEF1 IVD ITGA11 AUTS2 RNF213 WASHC2C MSH6 HIBCH WHR1 HOXB3 HEATR6 PHF14 ZNF766 ODF2 PDLIM5 SETD4 NOSTRIN ZNF606 TSSK3 SLC35B2 DNM2 ANO10 FKTN DRC8 TPM3 CDC42SE1 MRPL51 AAGAB PPIP5K2 NCOR1 SCYL2 PRPF40A FMR1 MICAL3 SQSTM1 RAF1 DNM1L CALD1 FRMD3 MIGA2 TBC1D23 SLC12A6 RASGRP2 TRO LRRC49 ACSS1 EOGT NME7 MTUS2 SORBS2 ZNF516 TBC1D4 HLA-DPB1 CDK5RAP2 IL17RE CDK13 DDX42 SAMD4A NEIL1 MYO1E ATXN3 MYOM2 DPH2 DLC1 BRCC3 RBMS1 CRB2 PPFIBP1 MARCHF6 LIMS1 FHL2 FANCI HNRNPM MBNL2 USP16 GPR146 ENO2 LGALS8 SKIL PCNX1 VPS13D C19orf47 WASHC2A PHLDB2 HDAC8 PDCD4 LONP2 ARHGAP24 MTMR1 LANCL1 PRIMPOL ATG10 MATN2 EMC1 PIAS1 MTR PRKG1 STRN4 FHOD3 SLC25A46 UBE4B RNMT PRICKLE1 HEATR5A CYREN GABBR1 GLG1 TRIM22 FBXL19 LIFR WTAP HAUS7 CDC73 BCAT2 CPNE1 MASP1 ERG PFDN6 UNC13B AKAP6 SYS1 LTO1 PTPN6 CTNND1 ATE1 COPS7B FLNC ADAM10 ATP5F1C TSPAN9 ZNF264 GABPB1 METTL21A DHRS7B ZNF385A SLC25A14 IFFO1 ZFX VDAC3 LDB3 MTSS1 PLEKHG3 DENND4A DRC4 FBXW7 TRAPPC12 CYFIP2 PARP9 CRTAC1 LIMA1 SPEG IRF3 CACNA1C DPY19L2 DNMT3A MANBA ENO3 A2M STX3 ADGRA3

Column: pcbi.1009918.s025.xlsx-Sheet1-RBP_name
Caption: likely to harbor RBP motifs than the splice sites of heart-specific and arteria-specific exons (**S9 Fig and S9 Table**)  Enrichment of CVS tissue-specific exons for RBP motifs.Tables showing the RBP motif enrichment results obtained using Homer findMotifsGenome.pl with CVS tissue-specific exons and 262 motifs for the 122 RBPs in the RNA binding gene set (GO:0003723). The table shows: RBP name and motif ID (columns A, B); the tested tissues (columns C, D); log2 ratio between the two tissues calculated by Homer (column E); p-value and q-value calculated by Homer (columns F, G).(XLSX)  Click here for additional data file
Genes (121): HNRNPD RBFOX1 SF1 PRR3 PCBP2 RBM4 HNRNPM ZFP36 SRSF7 HNRNPC RBM8A CELF1 RBM42 HNRNPH2 ZC3H14 ESRP2 RBM4B ZCRB1 RBM22 FMR1 IGF2BP1 G3BP2 HNRNPA2B1 IGF2BP3 HNRNPH1 RBM23 UNK PABPC5 SFPQ RBFOX2 RBM28 TUT1 RBM5 RBMS3 HNRNPF TAF15 FXR1 PUM2 MSI1 CPEB2 MSI2 ZNF326 ANKHD1 TRNAU1AP NUP42 ZC3H10 RBMS1 RBM3 SRSF4 RC3H1 SART3 ENOX1 YBX1 SNRPA RBM38 HNRNPL CPEB4 RBM15B RBM45 HNRNPA1 PTBP1 RALYL HNRNPDL HNRNPU YBX2 NOVA1 PABPN1 FUBP3 QKI PCBP3 KHDRBS1 RBP1 SAMD4A SRSF9 TARDBP PUM1 IGF2BP2 MATR3 U2AF2 SRSF2 FXR2 SRSF1 CNOT4 TIA1 SRSF10 HNRNPK MBNL1 RBM47 DAZAP1 PTBP3 SNRNP70 ZNF638 RBM25 ESRP1 RBM41 RBMS2 PCBP4 SRSF8 HNRNPA1L2 FUBP1 TRA2A RBM6 RBM24 KHDRBS3 PPRC1 SRP54 RSF1 CPEB1 PCBP1 SRSF11 RALY KHSRP FUS PABPC4 EIF4G2 HNRNPA0 PABPC1 EWSR1 PUF60 SRSF5 ILF2

Column: pcbi.1009918.s024.csv--RBP
Caption: significant differences between the two adult tissues (Figs 3A and 3B and S8 and **S8 Table**)  Enrichment of CVS tissue-specific isoforms for RBP binding sites.For each pairwise comparison between CVS tissues (columns A and B), the table shows the differences in the overlap with each eCLIP experiment [31] between the gene bodies of isoforms specific to one of the two tested CVS tissues and the gene bodies of isoforms that are not differentially expressed. Enrichments were performed using increasingly stringent thresholds for determining CVS tissue-specific isoforms, based on the log2 ratio between the mean isoform usage in the two tested CVS tissues. The table shows: 1) the two tested CVS tissues (columns A, B); the tested RBP, its associated eCLIP experiment and the cell line in which the eCLIP experiment was performed (columns C-E); the log2 ratio threshold (zero to six, 0.5 increments); and the results obtained from Fisher’s exact test (fisher.test function in R), including the estimate (odds ratio), the log2 of the estimate, and the p-value. Values displayed in this table were used to build Figs 3B and S8.(CSV)  Click here for additional data file
Genes (38): KHDRBS1 FMR1 HNRNPU SFPQ U2AF2 RBM5 HNRNPK FXR2 HNRNPA1 QKI IGF2BP3 IGF2BP1 FUS HNRNPM TRA2A KHSRP PUM2 PCBP2 HNRNPL SRSF7 EWSR1 PABPN1 CPEB4 TAF15 FUBP3 IGF2BP2 HNRNPC SRSF1 SRSF9 TIA1 PTBP1 PABPC4 PCBP1 PUM1 RBM22 EIF4G2 TARDBP RBFOX2
